Paper: PMC8481128
Source: Rummagene, which extracts columns of genes from supplementary tables. Genes are given as human symbols even where the study used another organism, and not in the table's order.

Column: main.nxml--Locus
Caption: illness in COVID-19 (Pairo-Castineira et al., 2021). We summarized eight genome-wide significant associations in **Table 3**  The summary of eight reported COVID-19 illness-associated lociLZTFL1HLA-GCCHCR1NOTCH4OAS1–OAS3DPP9TYK2IFNAR2
Genes (7): NOTCH4 HLA-G TYK2 IFNAR2 DPP9 LZTFL1 CCHCR1
